Gene lists read by software from the paper's tables and supplementary files (Rummagene). Names were converted to human gene symbols, whatever the organism studied; row order is not kept.

Genes (9): ALDH3A1, ALDH1L1, ALDH1A1, ALDH1B1, ALDH3B1, ALDH7A1, ALDH3A2, ALDH1A3, ALDH2
Column: zgfazz-21-6-431.nxml--Gene
Caption: HCC-827细胞和HCC-827/GR细胞中ALDH各亚型（引物序列见**表 1**  qRT-PCR引物qRT-PCR primersALDH1A1ALDH1A3ALDH1B1ALDH1L1ALDH2ALDH3A1ALDH3A2ALDH3B1ALDH7A1

Paper: PMC6022030
